Paper: PMC7900014
Source: Rummagene, which extracts columns of genes from supplementary tables. Genes are given as human symbols even where the study used another organism, and not in the table's order.

Column: mmc4.xlsx-Sheet1-geneid
Caption: 3B. A total of 240 upregulated and 43 downregulated genes were identified as IRGs (**Table S3**)  Table S3. Immune-related genes
Genes (274): A2M ABCC3 ABI3 ACTL6B ADORA3 AIF1 ALOX5 ALOX5AP ANKRD22 ANXA1 ANXA2 APBB1IP APLNR APOC2 ARHGAP30 ARHGDIB ARPC1B ATCAY BCL2A1 BST2 C1QA C1QB C1QC C1R C1RL C1S C1orf162 C2 C3 C3AR1 C4A C4B C5AR1 CACNG2 CAPG CARD16 CASP1 CASP4 CCL2 CCL3 CCL5 CCR1 CD14 CD163 CD300A CD33 CD37 CD4 CD44 CD48 CD53 CD68 CD74 CD86 CD99 CDK5R2 CELF3 CELF4 CFI CHGA CHGB CHI3L1 CHI3L2 CIITA CKMT1A CKMT1B CLEC7A CLIC1 CMTM7 COL1A1 CP CPLX1 CPLX2 CPVL CRTAC1 CSF1R CSF3R CSTA CTSC CTSH CTSS CTSZ CXCL10 CYBA CYBB CYTH4 DDN DEF6 DENND2D EFEMP1 EMP1 EMP3 EVI2B F13A1 FAM163B FAM181A FCER1G FCGBP FCGR1A FCGR2A FCGR2B FCGR2C FCGR3A FERMT3 FPR1 FPR3 FTL FXYD5 GABRB3 GABRG2 GBP1 GBP2 GBP3 GFAP GMFG GPNMB GPSM3 GRIN1 GYPC HAMP HAVCR2 HCK HCLS1 HCST HLA-B HLA-DMA HLA-DMB HLA-DOA HLA-DPA1 HLA-DPB1 HLA-DQA1 HLA-DQB1 HLA-DRA HLA-DRB1 HLA-E HMOX1 HRH3 ICAM1 IFI30 IGSF6 IL10RA IL18 INA INPP5D ISG15 ITGB2 ITGB4 JPH3 KCNIP2 L1CAM LAIR1 LAPTM5 LAT2 LCP1 LGALS9 LILRB1 LILRB4 LPAR6 LRRC25 LST1 LTF LY86 LY96 LYZ MAN1C1 MGP MILR1 MMD2 MMP14 MNDA MRC2 MS4A4A MS4A6A MS4A7 MSR1 MYT1L NCF1 NCF4 NCKAP1L NNMT NPC2 NRSN1 NSG2 OLFML2B OLFML3 OLR1 OSCAR PARVG PCSK2 PDPN PGAM2 PI16 PLAAT4 PLAU PLAUR PLEK PLEKHA4 PTGS1 PTPN6 PYCARD PYGL RAB32 RAC2 RBFOX3 RGS1 RHBDF2 RNASE2 RNASE6 RNASET2 RPS6KA1 RUNX1 S100A10 S100A11 S100A3 S100A4 S100A6 S100A8 S100A9 SAMSN1 SASH3 SCIN SCN3B SCRT1 SERPINA1 SERPINA3 SERPINE1 SERPING1 SEZ6L SLC11A1 SLC15A3 SLC16A3 SLC1A5 SLC2A5 SLC7A7 SLIT1 SLN SNAP25 SNCB SOCS3 SOD2 SP100 SPI1 SPOCD1 SPP1 SRPX2 STMN2 SULF1 SVOP SYK SYT4 TBXAS1 TIMP1 TLR2 TMEM119 TMEM151B TMEM176A TMEM176B TMT1B TNFRSF12A TNFRSF1A TNFRSF1B TNNT1 TREM2 TRIM67 TYMP TYROBP UCP2 UNC93B1 VAMP8 VAV1 VCAM1 VIM VSIG4 VSTM2A

Column: mmc3.xlsx-TCGA_Stroma_DEGs-geneid
Caption: group, whereas 419 upregulated and 243 downregulated genes were identified in the immune group (**Table S2**)  Table S2. DEGs
Genes (551): A2M ABCC3 ABCC8 ABI3 ACTL6B ADA2 ADAM28 ADAP2 ADGRB1 ADORA3 AEBP1 AGAP2 AIF1 ALOX5 ALOX5AP AMER3 AMH ANKRD22 ANXA1 ANXA2 APBB1IP APLNR APOBEC3C APOBEC3G APOC2 APOL1 APOL4 AQP1 ARHGAP15 ARHGAP30 ARHGAP9 ARHGDIB ARPC1B ASIC4 ATCAY B2M B3GNT5 BCL2A1 BIN2 BLNK BRSK2 BST2 BTK C1QA C1QB C1QC C1R C1RL C1S C1orf162 C2 C3 C3AR1 C4A C4B C5AR1 CA10 CABP1 CACNG2 CALHM6 CALY CAMK2A CAMKV CAMSAP3 CAPG CARD16 CASP1 CASP4 CAV1 CBLN1 CBLN2 CCK CCL2 CCL3 CCL4 CCL5 CCN1 CCR1 CD14 CD163 CD300A CD302 CD33 CD37 CD4 CD44 CD48 CD53 CD58 CD68 CD69 CD74 CD84 CD86 CD93 CD99 CDHR1 CDK5R1 CDK5R2 CEBPA CELF3 CELF4 CELF5 CELSR3 CFAP126 CFAP276 CFI CH25H CHGA CHGB CHI3L1 CHI3L2 CHRM1 CHRNA4 CHRNB2 CIITA CIMAP3 CKMT1A CKMT1B CLEC7A CLIC1 CMTM7 COL1A1 COL1A2 COL3A1 COL4A1 COL4A2 COL6A2 COL8A2 COLEC12 CORO6 CP CPLX1 CPLX2 CPNE5 CPVL CRB2 CRTAC1 CRYM CSF1R CSF2RA CSF3R CSPG5 CSTA CTSC CTSH CTSS CTSZ CUX2 CX3CR1 CXCL10 CXCR4 CYBA CYBB CYTH4 CYTL1 DCX DDN DEF6 DENND2D DIRAS3 DLL3 DOCK2 DOCK8 ECM2 EFEMP1 EGR1 EGR2 ELAVL2 EMP1 EMP3 EVI2B F13A1 F3 FABP5 FAM163B FAM181A FBLL1 FBLN5 FBP1 FCER1G FCGBP FCGR1A FCGR2A FCGR2B FCGR2C FCGR3A FERMT1 FERMT3 FGL2 FLNC FMOD FOS FOXJ1 FPR1 FPR3 FSTL1 FTL FXYD5 FXYD7 FYB1 GABRA3 GABRB3 GABRD GABRG2 GAPT GBP1 GBP2 GBP3 GDAP1L1 GEM GFAP GFRA1 GIMAP4 GLIPR1 GLIS3 GMFG GNG12 GNG5 GPNMB GPR17 GPR183 GPR34 GPSM3 GRIA2 GRIK2 GRIN1 GYPC HAMP HAVCR2 HCK HCLS1 HCST HERC5 HLA-B HLA-DMA HLA-DMB HLA-DOA HLA-DPA1 HLA-DPB1 HLA-DQA1 HLA-DQA2 HLA-DQB1 HLA-DRA HLA-DRB1 HLA-DRB5 HLA-E HMOX1 HPCA HPGDS HRH3 HSF4 HSPB6 ICAM1 IER3 IFI30 IFI44L IFI6 IFITM3 IGFBP2 IGSF6 IKZF1 IL10RA IL13RA1 IL16 IL18 IL1B INA INPP5D IQSEC3 IRF5 IRF8 ISG15 ITGA5 ITGAL ITGAM ITGB2 ITGB4 JPH3 JPH4 KCNIP2 KCNJ11 KCNK3 KIAA0040 KLRC2 L1CAM LAIR1 LAPTM5 LAT2 LCP1 LCP2 LEFTY2 LGALS9 LHFPL2 LILRA2 LILRB1 LILRB4 LINGO1 LPAR5 LPAR6 LPCAT2 LRMDA LRRC25 LSP1 LST1 LTBR LTF LUM LY86 LY96 LYN LYZ MAN1C1 MAOB MAP3K7CL MAST1 MATN2 MCUB MGP MILR1 MMD2 MMP14 MNDA MRC2 MS4A4A MS4A6A MS4A7 MSN MSR1 MX2 MYL12A MYO1F MYOF MYT1 MYT1L NCF1 NCF4 NCKAP1L NEFL NEFM NIBAN1 NNMT NOG NPC2 NRGN NRSN1 NSG2 OAS1 OAS2 OLFM1 OLFML2B OLFML3 OLR1 OSCAR OSMR P3H2 PACSIN1 PARVG PCSK2 PDE2A PDLIM1 PDPN PDZD4 PGAM2 PI16 PIK3R5 PLAAT4 PLAC8 PLAU PLAUR PLBD1 PLD4 PLEK PLEKHA4 PLP2 PLSCR1 PLXDC2 POSTN PRR36 PSD PTAFR PTGS1 PTPN5 PTPN6 PTPRC PTPRN PVALB PYCARD PYGL RAB32 RAB34 RAB3A RAB3C RAC2 RARRES2 RBFOX3 RBM47 RCOR2 RGR RGS1 RGS10 RHBDF2 RIMS2 RNASE2 RNASE4 RNASE6 RNASET2 RNF135 RPE65 RPH3A RPS6KA1 RTN4R RTP5 RUNDC3A RUNX1 S100A10 S100A11 S100A3 S100A4 S100A6 S100A8 S100A9 S1PR3 SAMD9L SAMSN1 SAPCD2 SASH3 SCIN SCN3B SCRT1 SDC4 SELPLG SERPINA1 SERPINA3 SERPINB1 SERPINE1 SERPING1 SEZ6 SEZ6L SEZ6L2 SFRP4 SH3TC1 SHANK2 SHD SHISAL1 SIGLEC10 SIGLEC8 SIGLEC9 SLA SLAMF8 SLC11A1 SLC15A3 SLC16A3 SLC17A7 SLC1A5 SLC2A5 SLC37A2 SLC47A2 SLC7A7 SLC8A2 SLIT1 SLITRK1 SLN SMIM18 SMOC1 SNAP25 SNAP91 SNCB SOCS3 SOD2 SOX8 SP100 SPI1 SPOCD1 SPP1 SPTBN2 SQOR SRGN SRPX2 SRRM3 SSTR2 ST8SIA3 STEAP3 STMN2 STX1B SULF1 SULT4A1 SUSD3 SVOP SYK SYN1 SYN2 SYNM SYT1 SYT13 SYT4 TAGLN2 TAGLN3 TBXAS1 TGFB2 TGFBI THEMIS2 TIMP1 TIPE2 TLCD3B TLR1 TLR2 TLR7 TMEM100 TMEM119 TMEM130 TMEM151B TMEM176A TMEM176B TMEM179 TMIGD3 TMT1B TNC TNFRSF12A TNFRSF1A TNFRSF1B TNNT1 TNR TRAF3IP3 TREM1 TREM2 TRIM22 TRIM67 TSPO TTC9B TYMP TYROBP UCP2 UNC13A UNC5A UNC79 UNC93B1 VAMP5 VAMP8 VAV1 VCAM1 VIM VIPR2 VSIG4 VSNL1 VSTM2A WDFY4 WNT7B WWTR1 ZDHHC22 ZFP36

Column: mmc3.xlsx-TCGA_Immune_DEGs-geneid
Caption: group, whereas 419 upregulated and 243 downregulated genes were identified in the immune group (**Table S2**)  Table S2. DEGs
Genes (623): A2M ABCC3 ABCC8 ABI3 ACBD7 ACSL6 ACTL6B ADA2 ADAM28 ADAP2 ADORA3 AGAP2 AIF1 ALOX5 ALOX5AP AMER3 AMPH ANK3 ANKRD22 ANXA1 ANXA2 AOAH APBB1IP APLNR APOBEC3C APOBEC3G APOC2 APOL4 ARHGAP15 ARHGAP25 ARHGAP30 ARHGAP4 ARHGAP9 ARHGDIB ARHGDIG ARPC1B ATCAY ATP1A3 ATP2B3 ATP8A2 B3GNT5 BCL2A1 BICDL1 BIN2 BLNK BSN BST2 BTK C1QA C1QB C1QC C1R C1RL C1S C1orf162 C2 C3 C3AR1 C4A C4B C5AR1 CA10 CABP1 CACNG2 CACNG3 CALHM6 CALY CAMK1G CAMK2A CAMK2B CAMK4 CAMKV CAPG CARD16 CARD9 CARMIL2 CASKIN1 CASP1 CASP4 CBLN1 CBLN2 CCK CCL2 CCL3 CCL3L1 CCL4 CCL4L2 CCL5 CCN1 CCR1 CD14 CD163 CD300A CD300C CD33 CD37 CD4 CD44 CD48 CD53 CD68 CD69 CD74 CD84 CD86 CD99 CDHR1 CDK5R1 CDK5R2 CEBPA CEBPD CELF3 CELF4 CELF5 CELSR3 CFAP276 CFI CH25H CHD5 CHGA CHGB CHI3L1 CHI3L2 CHRDL1 CHRM1 CHRNA4 CHRNB2 CIITA CIMAP3 CKMT1A CKMT1B CLEC2L CLEC7A CLIC1 CLVS1 CMTM7 CNTNAP2 COL1A1 COL8A2 CORO1A CORO6 CP CPLX1 CPLX2 CPNE5 CPVL CREG2 CRTAC1 CRYM CSF1R CSF2RA CSF3R CSPG5 CSTA CTSC CTSH CTSS CTSZ CUX2 CX3CR1 CXCL10 CXCR4 CYBA CYBB CYTH4 CYTL1 DDN DEF6 DENND2D DHRS3 DLGAP3 DNM1 DOC2A DOCK2 DOCK8 DOK3 DOK6 EBI3 ECM2 EEF1A2 EFEMP1 EGR1 EGR2 ELAVL2 EMP1 EMP3 ENC1 EVI2B F13A1 FAM163B FAM181A FBP1 FBXL16 FCER1G FCGBP FCGR1A FCGR2A FCGR2B FCGR2C FCGR3A FCGRT FERMT3 FGD2 FGL2 FLNA FLNC FOLR2 FOS FPR1 FPR3 FRRS1L FTL FUOM FXYD5 FXYD7 FYB1 GABRA1 GABRA3 GABRA5 GABRB2 GABRB3 GABRD GABRG2 GAD1 GAPT GBP1 GBP2 GBP3 GEM GFAP GFRA1 GIMAP4 GJB6 GLIPR1 GLIS3 GMFG GNG12 GNG3 GNG5 GNGT2 GPNMB GPR183 GPR34 GPRIN1 GPSM3 GRIN1 GRIN3A GYPC HAMP HAPLN1 HAVCR2 HCK HCLS1 HCST HK2 HLA-B HLA-DMA HLA-DMB HLA-DOA HLA-DPA1 HLA-DPB1 HLA-DQA1 HLA-DQA2 HLA-DQB1 HLA-DRA HLA-DRB1 HLA-DRB5 HLA-E HMOX1 HPCA HPCAL4 HPGDS HRH3 ICAM1 ICAM5 ID3 IER3 IFI30 IFI44L IGFLR1 IGSF6 IKZF1 IL10RA IL13RA1 IL16 IL18 IL1B INA INPP5D IQSEC3 IRF5 IRF8 ISG15 ITGAL ITGAM ITGAX ITGB2 ITGB4 ITPKA JPH3 JPH4 KCNC1 KCNC2 KCNIP2 KCNJ11 KCNK3 KCNQ1 KCNT1 KRT222 L1CAM LAIR1 LAPTM5 LAT2 LCP1 LCP2 LEFTY2 LGALS9 LHFPL2 LILRA2 LILRB1 LILRB4 LINGO1 LPAR5 LPAR6 LPCAT2 LRMDA LRRC25 LRTM2 LSP1 LST1 LTC4S LTF LY86 LY96 LYL1 LYN LYZ MAL2 MAN1C1 MAP3K7CL MAP7D2 MAST1 MATN2 MGP MILR1 MMD2 MMP14 MMP24 MNDA MPPED1 MRC2 MS4A4A MS4A6A MS4A7 MSN MSR1 MX2 MYO1F MYT1L NALF1 NCF1 NCF2 NCF4 NCKAP1L NEFH NEFL NEFM NELL1 NELL2 NEURL1 NLRP3 NMB NMNAT2 NNMT NPC2 NPTX1 NRGN NRROS NRSN1 NRXN3 NSG2 OAS1 OAS2 OGDHL OLFM1 OLFML2B OLFML3 OLR1 OSCAR P2RY12 P2RY13 P3H2 PACSIN1 PAK3 PARVG PCDH8 PCED1B PCP4L1 PCSK2 PDE2A PDPN PDZD4 PGAM2 PHF24 PHYHIP PI16 PIK3AP1 PIK3R5 PLAAT4 PLAC8 PLAU PLAUR PLCB2 PLD4 PLEK PLEKHA4 PLSCR1 PLXDC2 PPP1R14C PPP2R2C PRAM1 PRKCG PRMT8 PSD PTAFR PTGS1 PTPN5 PTPN6 PTPN7 PTPRC PTPRN PTPRT PVALB PYCARD PYGL RAB32 RAB3A RAB3C RAC2 RAP1GAP RASAL3 RBFOX1 RBFOX3 RBM47 RCSD1 RGR RGS1 RGS10 RGS4 RGS7 RHBDF2 RIMS1 RIMS2 RIMS4 RIT2 RNASE2 RNASE6 RNASET2 RPE65 RPH3A RPS6KA1 RTN4R RTP5 RUNDC3A RUNX1 S100A10 S100A11 S100A3 S100A4 S100A6 S100A8 S100A9 S1PR3 SAMSN1 SAPCD2 SASH3 SCIMP SCIN SCN2A SCN3B SCRT1 SELPLG SERPINA1 SERPINA3 SERPINB1 SERPINE1 SERPING1 SEZ6 SEZ6L SEZ6L2 SH3TC1 SHANK1 SHANK2 SHC3 SHISAL1 SIGLEC10 SIGLEC14 SIGLEC8 SIGLEC9 SIPA1 SIRPB2 SLA SLAMF8 SLC11A1 SLC15A3 SLC16A3 SLC17A7 SLC1A5 SLC2A5 SLC30A3 SLC37A2 SLC4A10 SLC6A17 SLC7A14 SLC7A7 SLC8A2 SLIT1 SLITRK1 SLN SMIM43 SNAP25 SNAP91 SNCB SNCG SNX20 SOCS3 SOD2 SP100 SPI1 SPOCD1 SPP1 SQOR SRGN SRPX2 SRRM3 SRRM4 SSTR2 ST14 ST8SIA3 STAB1 STEAP3 STMN2 STX1A STX1B STXBP1 STXBP2 SULF1 SULT4A1 SUSD3 SV2B SVOP SYCE1 SYK SYN1 SYN2 SYNGR3 SYNPR SYP SYT1 SYT13 SYT4 SYT5 SYT7 TAFA1 TAFA2 TAGLN3 TBXAS1 TCIM TCIRG1 TESPA1 TGFB1 THEMIS2 TIMP1 TIPE2 TLR1 TLR2 TLR7 TMEM119 TMEM130 TMEM132D TMEM151B TMEM156 TMEM176A TMEM176B TMEM179 TMIGD3 TMT1B TNC TNFRSF12A TNFRSF1A TNFRSF1B TNNT1 TRAF3IP3 TREM2 TRIM67 TSPO TTC9B TYMP TYROBP UBD UBE2QL1 UCP2 UNC13A UNC5A UNC79 UNC93B1 VAMP8 VAV1 VCAM1 VIM VSIG4 VSNL1 VSTM2A VSTM2L WAS WDFY4 WNT7B WSCD2 WWTR1 XKR7 ZDHHC22 ZFP36 ZFR2

Column: mmc3.xlsx-CGGA_Stroma_DEGs-geneid
Caption: group, whereas 419 upregulated and 243 downregulated genes were identified in the immune group (**Table S2**)  Table S2. DEGs
Genes (291): A2M ABCC3 ABI3 ACTA2 ACTL6B AEBP1 AIF1 ALOX5 ALOX5AP ANXA1 ANXA2 APLNR APOC2 ARHGDIB ARPC1B ASIC4 ATCAY BATF BCAN BCL2A1 BMP2 BST2 C1QA C1QB C1QC C1R C1RL C1S C2 C2orf80 C3 C3AR1 C4A C4B CACNG2 CALHM6 CAPG CARD16 CASP1 CASP4 CAVIN1 CCL2 CCL3 CCL3L1 CCL4 CCL5 CCN1 CD14 CD163 CD300A CD37 CD4 CD44 CD53 CD68 CD74 CDHR1 CDK5R2 CEBPD CELF3 CFD CFI CHGA CHGB CHI3L1 CHI3L2 CIITA CLEC7A CLIC1 COL1A1 COL1A2 COL3A1 COL4A1 COL4A2 COL6A2 CP CPLX1 CPLX2 CPVL CRTAC1 CSPG5 CSTA CTSC CTSH CTSS CTSZ CYBA CYBB CYP21A2 CYTH4 DENND2D DEPP1 DLL3 EMILIN1 EMILIN2 EMP1 EMP3 F13A1 FAM110B FAM163B FAM181A FAM20A FCER1G FCGBP FCGR1A FCGR2A FCGR2B FCGR2C FCGR3A FERMT3 FLNA FOLR2 FOS FPR1 FTL FUOM FXYD5 GABRG2 GADD45B GBP1 GBP2 GDAP1L1 GMFG GPNMB GPR17 GRIN1 GSDMD GYPC HAMP HCLS1 HCST HES6 HLA-B HLA-C HLA-DMA HLA-DMB HLA-DOA HLA-DPA1 HLA-DPB1 HLA-DQA1 HLA-DQB1 HLA-DRA HLA-DRB1 HLA-DRB5 HLA-E HLA-F HMOX1 HRH3 HSPA6 HSPB1 HSPB6 ICAM1 IER3 IFI30 IFITM2 IFITM3 IGFBP2 IL18 INA ISG20 ISLR ITGB2 ITGB4 JPH3 JUNB KCNIP2 L1CAM LAIR1 LAPTM5 LGALS1 LGALS9 LILRB4 LOXL2 LST1 LTC4S LTF LY86 LY96 LYZ MAN1C1 MAOB MGP MILR1 MMP14 MMP9 MNDA MS4A4A MS4A6A MS4A7 MSN MSR1 MYT1L NCF1 NCF4 NKG7 NNMT NOG NPC2 NRSN1 NSG2 OLFML3 PARVG PCSK2 PDLIM1 PDPN PI16 PLAAT4 PLAU PLAUR PLD4 PLEKHA4 PLVAP PTPN6 PYCARD RAB32 RARRES2 RCOR2 RNASE2 RNASE6 RUNX1 S100A10 S100A11 S100A3 S100A4 S100A6 S100A8 S100A9 SAPCD2 SASH3 SCIN SCN3B SCRT1 SERPINA1 SERPINA3 SERPINE1 SERPING1 SEZ6 SEZ6L SHD SIPA1 SLC11A1 SLC15A3 SLC16A3 SLC2A5 SLIT1 SNAP25 SNCB SOCS3 SOD2 SOD3 SOX8 SP100 SPI1 SPOCD1 SPP1 SQOR SRPX2 STAB1 STMN2 SVOP TAGLN TAGLN2 TBXAS1 TCIRG1 TGFBI TIMP1 TM4SF1 TMEM100 TMEM119 TMEM176A TMEM176B TMT1B TNFRSF12A TNFRSF1A TNFRSF1B TNNT1 TNR TREM2 TYMP TYROBP UCP2 UNC93B1 VAMP5 VAMP8 VASN VIM VIPR2 VSIG4 VSTM2A ZDHHC22 ZFP36

Column: mmc3.xlsx-CGGA_Immune_DEGs-geneid
Caption: group, whereas 419 upregulated and 243 downregulated genes were identified in the immune group (**Table S2**)  Table S2. DEGs
Genes (452): A1BG A2M ABCC3 ABI3 ACP5 ACSF2 ACSL6 ACTL6B ADORA3 AEBP1 AGAP2 AGTRAP AIF1 ALDH16A1 ALOX5 ALOX5AP ANXA1 ANXA2 APBB1IP APLNR APOC1 APOC2 APOE ARHGAP15 ARHGAP30 ARHGAP4 ARHGAP45 ARHGAP9 ARHGDIB ARID5A ARPC1B ASIP ATCAY ATP1A3 B2M BATF BCL2A1 BST2 C1QA C1QB C1QC C1R C1S C1orf162 C2 C2orf80 C3 C3AR1 C4A C4B CACNG2 CALHM6 CAMK2A CAMKV CAPG CAPS CARD16 CARD9 CASP1 CCDC152 CCDC88B CCL2 CCL3 CCL5 CD14 CD163 CD300A CD33 CD37 CD4 CD44 CD48 CD53 CD63 CD68 CD7 CD74 CD86 CD99 CDC42EP5 CDK5R1 CDK5R2 CEBPD CELF3 CELF4 CFD CFI CHGA CHGB CHI3L1 CHI3L2 CIITA CIMAP1B CITED1 CITED4 CKMT1A CKMT1B CLEC7A CLIC1 CMTM7 COL1A1 COL6A2 COPZ2 CORO1A CP CPLX1 CPLX2 CPVL CRYAB CRYM CSF1R CSF2RA CSF3R CTSC CTSD CTSH CTSS CTSZ CUX2 CYBA CYBB CYP21A2 CYTH4 DDN DEF6 DENND2D DHRS3 DPP7 DUSP23 EBI3 EHBP1L1 ELAVL2 EMILIN1 EMILIN2 EMP1 EMP3 ENC1 EVA1B EVA1C FAAP20 FAM163B FAM181A FAM20A FAM20C FBP1 FBXL16 FCER1G FCGBP FCGR1A FCGR2A FCGR3A FCGRT FERMT3 FGFR2 FLNA FOLR2 FPR1 FTH1 FTL FUOM FXYD5 GABRA1 GABRA3 GABRB3 GABRG2 GBP2 GDF1 GFAP GGT5 GMFG GNGT2 GPNMB GPSM3 GPX1 GPX3 GRN GSDMD GSN GYPC H2AJ HAMP HAPLN2 HAVCR2 HCK HCLS1 HCST HLA-A HLA-B HLA-C HLA-DMA HLA-DMB HLA-DOA HLA-DPA1 HLA-DPB1 HLA-DQA1 HLA-DQB1 HLA-DRA HLA-DRB1 HLA-E HLA-F HMOX1 HOMER3 HPCA HRH3 HSPB1 ICAM1 ICAM5 IFI27 IFI30 IFITM2 IFITM3 IGFBP2 IGFLR1 IL18 IL32 IL4I1 INA INAFM1 INKA1 IRF7 ISG15 ISG20 ITGAX ITGB2 ITGB4 JOSD2 JPH3 KCNC2 KCNIP2 KCNT1 L1CAM LAIR1 LAMB2 LAMTOR4 LAPTM5 LAT2 LCP1 LGALS1 LGALS3BP LGALS9 LGMN LILRA2 LILRB4 LMNA LRRC25 LST1 LTC4S LTF LY86 LY96 LYL1 LYZ MAG MAL MAP3K6 METRN MGP MIA MIIP MILR1 MMP14 MNDA MPPED1 MRC2 MS4A4A MS4A6A MS4A7 MSR1 MT2A MT3 MUC1 MVP MYO1F MYT1L NCF1 NCF4 NEFL NEFM NELL2 NFATC4 NICOL1 NINJ1 NKG7 NKX6-2 NLRC5 NMB NMNAT2 NNMT NPC2 NPTX1 NRSN1 NSG2 NUPR1 OLFM1 OLFML3 OSCAR PACSIN1 PARP10 PARVG PCSK2 PDE2A PDPN PGAM2 PI16 PIEZO1 PLAAT4 PLAU PLAUR PLCB2 PLD4 PLEKHA4 PLVAP PLXND1 POLD4 PPP1R14A PRAM1 PRDX1 PSMB10 PSMB8 PSMB9 PTAFR PTGDS PTPN6 PTPRCAP PYCARD RAB32 RABAC1 RASAL3 RBFOX1 RBFOX3 RCN3 RENBP RFXANK RGS1 RGS10 RGS4 RHBDF2 RHOC RIT2 RNASE1 RNASE6 RNASET2 RPH3A RPLP2 RPS19 RPS6KA1 S100A10 S100A11 S100A2 S100A3 S100A4 S100A6 S100A8 S100A9 SAP25 SASH3 SCIN SCN3B SCRT1 SELPLG SERPINA1 SERPINA3 SERPINB6 SERPING1 SEZ6L SH3TC1 SHANK1 SHISAL1 SHKBP1 SIGLEC10 SIPA1 SLC11A1 SLC15A3 SLC16A3 SLC17A7 SLC2A5 SLC4A10 SLC4A2 SLC6A17 SLC7A7 SLC8A2 SLPI SNAP25 SNCB SOD2 SOD3 SPHK1 SPI1 SPOCD1 SPP1 SQOR ST14 STAB1 STAT5A STMN2 STXBP2 SULT4A1 SVOP SYN1 SYN2 SYNGR2 SYT1 SYT13 SYT4 SYT7 TAFA2 TAGLN TBXAS1 TCIRG1 TGFB1 TGFBI TIMP1 TIPE2 TMC6 TMC8 TMEM119 TMEM130 TMEM151B TMEM176A TMEM176B TMSB10 TMSB4X TMT1B TNFAIP2 TNFRSF12A TNFRSF1A TNFRSF1B TNFSF13B TNNT1 TP53I13 TREM2 TSPO TUBB6 TYMP TYROBP UBA7 UBD UCP2 UNC13A UNC5A UNC93B1 VAMP5 VAMP8 VAV1 VCAM1 VIM VMO1 VSIG4 VSNL1 VSTM2A VWA1 WAS
